Paper: PMC5844177
Gene lists read by software from the paper's tables and supplementary files (Rummagene). Names were converted to human gene symbols, whatever the organism studied; row order is not kept.

Column: etm-15-04-3801.nxml--Node
Caption: genes, of which eight genes were found with average scores >400, as shown in **Table I**  Seed genes were identified with average z-score >400CUL3APPSTAU1SYNCRIPCUL7CUL4BHNRNPRHSPA9
Genes (8): HSPA9 APP CUL3 CUL7 CUL4B STAU1 SYNCRIP HNRNPR
